Gene lists read by software from the paper's tables and supplementary files (Rummagene). Names were converted to human gene symbols, whatever the organism studied; row order is not kept.

Genes (15): GFAP, UCHL1, FGF12, SYP, PSMD8, FABP3, CD200, TGFBR3, COX5B, APLNR, CHGB, MAP3K5, GJA1, CXCR4, UBE2N
Column: 259_2023_6446_MOESM7_ESM.docx-2-Gene
Caption: having TSPO HAB. The raw data of rs6971 polymorphism test was shown in Table **S1**  Supplementary file7 (DOCX 31 KB)

Paper: PMC10774172
